Paper: PMC6167251
Gene lists read by software from the paper's tables and supplementary files (Rummagene). Names were converted to human gene symbols, whatever the organism studied; row order is not kept.

Column: mmc4.xlsx-siRNA_SMARTpool-Gene_Name
Caption: of 55 PTPs that are expressed in MCF7 cells (Figure S1A; Tables S2 and **S3**)  Table S3. PTPX siRNA SMARTpool, Related to Figure 2List of the PTPX with gene name, gene ID, accession no., sequence, pool no. and cat. no. of individual siRNA in a SMARTpool of the human ON-TARGET plus phosphatases siRNA library (Dharmacon)
Genes (54): PTPRG, PTPN14, PTP4A2, PTPRN2, PTPN7, PTPRF, DUSP6, PTPRC, DUSP19, PTPRN, PTPRE, DUSP18, CDC25B, PTPRH, PTPRO, PTP4A3, PTEN, PTPN1, DUSP4, PTPN23, PTPRB, DUSP7, PTPN9, PTPRA, MTM1, PTPRU, PTPRJ, PTPN21, PTPN2, PTPN3, PTPN22, EYA4, PTPRD, STYX, DUSP12, DUSP3, PTPN18, ACP1, CDC25A, DUSP21, PTPRK, CYBA, PTPN4, PTPN6, DUSP23, DUSP14, PTPRR, DUSP22, PTP4A1, DUSP10, CDKN3, PTPN5, PTPN11, DUSP2

Column: mmc3.xlsx-Plasmid_constructs-1_Wild_type_constructs
Caption: CA-FLIM screening of 55 PTPs that are expressed in MCF7 cells (Figure S1A; **Tables S2**)  Table S2. cDNA-mCitrine Expression Plasmid Constructs, Related to Figures 1–5Details of wild-type PTPX-mCitrine expression plasmids and of mutant PTPX-mCitrine cDNA expression plasmids
Genes (53): PTPN11, DUSP6, PTPN1, DUSP2, PTPN2, ACP1, PTPRH, PTPRO, PTPN21, DUSP3, PTPRC, DUSP12, DUSP7, PTPRA, PTPRB, PTP4A1, DUSP19, PTPN3, PTPN9, DUSP4, MTM1, PTPN18, PTPRN2, PTPN5, PTEN, DUSP10, PTPN6, PTPN4, PTPN23, PTPRE, PTPRD, PTPN22, PTPN7, PTPRJ, PTPRU, PTPRK, DUSP22, PTP4A3, EYA4, CDKN3, CDC25B, DUSP18, CDC25A, PTPRN, PTP4A2, PTPRF, STYX, PTPRG, PTPN14, DUSP21, PTPRR, DUSP23, DUSP14
